Source: Rummagene, which extracts columns of genes from supplementary tables. Genes are given as human symbols even where the study used another organism, and not in the table's order.

Genes (7): ACKR2 MAB21L3 DIO2 UBA7 DIO3 CENPX RLN2
Column: medinform_v9i2e22164.nxml--Patient_number
Caption: would be to have the same “Truth” and “Detected” segments in all three slices. **Table 4**  Results of detecting infarcted left ventricular segmentsD1iD2D3D4D5D6D7D8D9H1jH2

Paper: PMC7904396
